Source: Rummagene, which extracts columns of genes from supplementary tables. Genes are given as human symbols even where the study used another organism, and not in the table's order.

Genes (15): C12orf57, C2, C3, C4A, C5, C6, C7, C9, ESR1, GNB5, MAOA, MGAM, MMP1, PIK3R3, PTK2
Column: OMCL2021-3830671.nxml--Name
Caption: suggesting that these genes might be the core targets of PCE intervention in hyperlipidemia (**Table 3**)  Topological parameters of the compound-target networkESR1C4MAOAC5C7C8MGAMPTK2MMP1C1C9C10C11C2C3C6C12GNB5PIK3R3

Paper: PMC8677372
